Paper: PMC9820811
Source: Rummagene, which extracts columns of genes from supplementary tables. Genes are given as human symbols even where the study used another organism, and not in the table's order.

Column: ijms-24-00155.nxml--PRIMER_NAME
Caption: GDA, TCN1, CST1, F5, CEACAM6, BPIFB1, FCGBP, and BPIFA1 along with EMT gene markers (**Table 3**)  List of human primers. NOX1, NADPH Oxidase 1; GDA, Guanine Deaminase; TCN1, Transcobalamin 1; FCGBP, Fc Gamma Binding Protein; BPIFA1, BPI Fold Containing Family A Member 1; AZGP1, Alpha-2-Glycoprotein 1; CFB, Complement Factor B; VTCN1, V-Set Domain Containing T Cell Activation Inhibitor 1; AGR3, Anterior Gradient 3; CTS1, chimeric tumor suppressor 1; F5, Coagulation Factor V; CEACAM6, CEA Cell Adhesion Molecule 6; BPIFB1, BPI Fold Containing Family B Member 1; ZO-1, Zonula occludens protein 1; MMP-9, Matrix metalloproteinase 9; MMP-2, Matrix metalloproteinase 2; and GAPDH, Glyceraldehyde 3-phosphate dehydrogenaseNOX1GDATCN1FCGBPBPIFA1AZGP1CFBVTCN1AGR3CTS1F5CEACAM6BPIFB1E-CadherinN-CadherinSnailβ-cateninZO-1MMP-9MMP-2GAPDH
Genes (17): AGR3 AZGP1 BPIFA1 BPIFB1 CEACAM6 CFB F5 FCGBP GAPDH GDA MMP2 MMP9 NOX1 TCN1 TJP1 TTR VTCN1
